Paper: PMC10905672
Gene lists read by software from the paper's tables and supplementary files (Rummagene). Names were converted to human gene symbols, whatever the organism studied; row order is not kept.

Column: cd-23-0754_supplementary_tables_s1-s10_suppst1.xls-S5-Gene_Name
Genes (124): CACNA1H, SORCS2, PAM, GET4, CDK3, LDB3, TAGLN3, FAM222A, AP2M1, CD5, OLFML3, KLK3, DUS1L, UNC13A, RTP4, ISLR, NR0B2, GSTP1, KLHL40, S100P, TLR1, PLEKHO1, PROM2, BATF, PTF1A, RAB38, SEMA6B, MYOM3, ASXL3, SPSB4, ZNF750, FAM229B, FGF14, CLSTN1, SLC45A3, SOCS3, LIN28A, NEUROD1, CD79B, LDLRAD4, LRFN2, GAA, DICER1, GATA2, UCHL1, RFWD3, PRKCZ, TRIM9, AR, RASGEF1C, PLAC8, BCAT1, JAKMIP2, PRKAG2, ACTG2, CDH2, LGALS3BP, FOXA2, NDUFAF8, ST18, LAMA4, CAND2, SCGB1A1, MORN1, PSTPIP1, TBX2, ELAVL4, PHF12, HOXD3, NTSR2, SALL2, FASN, SIM2, RUNX1T1, BAALC, VPS37A, ANKRD1, PRKAG3, EZH2, SIX2, JAM3, GIN1, EFNA4, TIFAB, GNA12, CHGB, CPA2, HES6, PAQR6, AACS, TERF1, IRAK3, ASB5, CCDC8, KCNE4, DAGLA, IGSF10, BTBD17, DLX1, ENO2, GNG4, GADD45B, IDUA, QPRT, GALNT18, CBFA2T2, PROM1, PYGL, THAP4, TSHZ2, DHRS9, ETV5, PLCH2, FAM20C, GPRIN1, KCNIP3, GSE1, NCAM1, SLC6A5, TACC2, CHST11, MTMR7, INSM1, SLC4A11

Column: cd-23-0754_supplementary_tables_s1-s10_suppst1.xls-S9-Nearest_Ensembl
Genes (329): THAP4, MAPKAPK3, DEDD2, PRKAG3, BATF, CDK3, PHF12, TP53, OSR1, DLX1, CACFD1, MLKL, SORCS2, FAM229B, LDLRAD4, BRAF, TSHZ2, GSE1, CAND2, CLDN4, KRT8, CD5, EFNA4, KCNH2, CFAP61, TET2, ZSWIM9, ALKAL1, FRMD1, IGSF10, CHST8, ATN1, GATA2, PCDH15, RGS3, BTBD17, OTX1, KCNE4, GALNT18, PSTPIP1, SIX2, EIPR1, TBATA, DUS1L, HOXD3, KCNIP3, LDB3, PFKFB3, LIN28A, KLHDC7A, PTPN6, GNA12, SPSB4, NCAM1, EDA2R, PRSS8, QTGAL, TERF1, TMPRSS2, RAB38, FUBP1, COL18A1, TBX3, KCNQ1, PRKAG2, NR0B2, LAMA4, CLSTN1, GAA, CD79B, OC90, HES6, CBFA2T2, HEXD, SPOP, TRIM9, KCNB1, FAM20C, LPCAT1, PROM2, RTP4, MT1HL1, PTPRCAP, RASAL3, INSM1, QRFP, NPY2R, TSPAN3, CDC25B, FERMT3, ORM1, CRTC1, NCAM2, H3C8, COMP, SLC38A10, RPS6KA4, SELENBP1, TEX13A, AP2M1, NKX6-2, IRAK3, RNF186, SPDEF, SERPINF1, SLC46A1, LHX2, NKD2, S1PR4, BCAT1, OCIAD2, TIFAB, SLC1A3, TIAM1, OSR2, GIN1, PROM1, CHST11, FGF14, TBX2, GADD45B, S100P, LDLRAD2, AACS, GSTP1, PAQR6, SIK1, SMIM1, SCGB1A1, MED16, EZH2, NDUFAF8, OLFML3, AGAP3, MX1, RALGDS, NEUROD1, JARID2, KLHL40, SPRR1A, LRRK2, CAMSAP1, ELAVL4, USP44, PRKCZ, VPS37A, SEMA6B, BAALC, GPX2, ASGR2, BEST3, IDH1, KCNJ12, MGAT1, ZNF750, PAM, MED27, FASN, KLHL29, DNAJC12, FOXA2, TACC2, PLEKHO1, NKX2-2, ACTB, DAGLA, GNG4, DICER1, RGS12, DTNBP1, CHGB, TSNARE1, CAV2, LGALS3BP, GPR37L1, POU2AF1, SOX2, UCHL1, FAM47C, CCDC33, SLC4A11, ITGA11, CHGA, SIAH2, FFAR2, ALG10, SIPA1, DAB2IP, CHRNA7, RASGEF1C, ARC, KCNT1, SHANK2, KIAA1217, KCNB2, GPRIN1, EFCAB5, ADGRB2, DNMT3B, RBBP8NL, TCF4, OR11H6, GARIN5B, RYR2, ANGPTL2, DPF1, IDUA, ASB5, ARHGAP26, CCBE1, SLC44A2, KCNK9, SIM2, CDC20, ACTG2, DHRS9, ASXL3, LGSN, SLC6A5, TLR6, SEZ6, BPI, GET4, GPC1, PLCH2, LRRC3B, LRFN2, DLK1, SLC4A3, GBX2, ATG16L1, TRAPPC9, DDC, PALLD, SYP, CCND1, ETV5, MYOM3, MICALL2, ASAP2, UNC13A, IRAG2, TMEM106A, OLFM2, NFIX, CASZ1, NOTCH1, CCDC85C, LINGO3, KLK3, PTK2, DNMT3A, CACNA1A, BMPR1A, ARID1B, ENO2, CUX1, TAGLN3, MAPRE1, CACNA1H, SLC45A3, JAKMIP2, RASSF1, RPL32, EFR3B, C8orf34, GAD1, ANKRD1, RUNX1T1, PHLDB2, PTF1A, GATA4, CCDC88C, ASCL1, IGFBPL1, FAM222A, DNAJC6, INPP5D, SPN, AOX1, GPR137B, CPA2, PKP3, RFWD3, MTMR7, GIPC2, NCOR2, KCNAB2, MAD1L1, ACAA2, FOXA1, HAAO, CYBA, SALL2, HCN2, NTSR2, QPRT, TLR1, SASH3, CARTPT, MOB3A, CDH2, RPA3, ISLR, POU2F2, PARP15, RBM46, ST18, LRTM2, PYGL, PLAC8, S100A9, CCDC8, JAM3, AR, MORN1, GPR20, SMARCA4, NRK, ESRRB, DLL3, NKX2-5, C9, ICOSLG, PHACTR1, TEX19, PIRT, SIL1, SOCS3

Column: cd-23-0754_supplementary_tables_s1-s10_suppst1.xls-S9-Nearest_Gene_Name
Genes (330): EFR3B, SLC44A2, MED27, EZH2, CDC20, OR11H6, CCND1, NKD2, TBX2, TRAPPC9, LRTM2, IDUA, SIX2, JARID2, PHACTR1, HEXD, CHRNA7, RPL32, ATG16L1, KCNK9, ORM1, CHST8, SELENBP1, MX1, HAAO, RBBP8NL, RYR2, ARC, DHRS9, INPP5D, PCDH15, PRKAG2, KCNIP3, PRSS8, CLDN4, SLC38A10, PAM, CFAP61, HCN2, KLHL29, ALG10, PKP3, ACTB, JAM3, NCAM2, TLR1, SIM2, MORN1, FOXA1, SMIM1, NFIX, GPR137B, GNG4, ST18, CHGA, GPRIN1, TBATA, TRIM9, LIN28A, CCDC85C, SEZ6, LPCAT1, EIPR1, VPS37A, GARIN5B, OSR2, SLC6A5, FAM20C, CACNA1A, PHLDB2, FERMT3, LHX2, DAB2IP, NKX6-2, FOXA2, FFAR2, SLC4A3, RPA3, GAD1, SOX2, CACNA1H, EFNA4, MAPRE1, ARHGAP26, ITGA11, SYP, ELAVL4, LINGO3, ZNF750, COMP, SLC4A11, ASXL3, GALNT18, TBX3, DICER1, MLKL, NPY2R, PRKCZ, CAND2, LDB3, HOXD3, GPR20, EFCAB5, DPF1, AGAP3, C9, DNAJC6, QRFP, NR0B2, KCNQ1, FGF14, COL18A1, PYGL, NRK, DNAJC12, S100P, BRAF, KCNT1, KIAA1217, CLSTN1, ASCL1, TSHZ2, TIFAB, CHGB, SPN, GAA, NCOR2, FAM229B, RTP4, PLAC8, FASN, TERF1, LAMA4, GSE1, KCNE4, PALLD, ESRRB, ASB5, ETV5, MAD1L1, DLK1, KCNH2, KLK3, CASZ1, ASGR2, TCF4, PHF12, C8orf34, SPRR1A, OLFML3, RASGEF1C, CD5, RASSF1, S1PR4, LGALS3BP, DAGLA, CHST11, RBM46, RASAL3, DLL3, PSTPIP1, QTGAL, SIPA1, SIL1, RFLNA, DDC, NEUROD1, OLFM2, GNA12, NKX2-2, SCGB1A1, RPS6KA4, LRRK2, MTMR7, GPX2, NCAM1, CCDC8, TAGLN3, LRFN2, SPSB4, MOB3A, BPI, CACFD1, LGSN, LDLRAD2, LRRC3B, DEDD2, CAMSAP1, THAP4, GATA4, CCDC33, HES6, CCDC88C, PTF1A, DUS1L, CDH2, GPC1, RNF186, ARID1B, QPRT, BCAT1, FAM222A, PARP15, SLC45A3, TACC2, AOX1, PIRT, RGS12, AACS, ANKRD1, ENO2, SHANK2, OTX1, RUNX1T1, OC90, ANGPTL2, MT1HL1, GIN1, RALGDS, RAB38, POU2AF1, SALL2, SERPINF1, FRMD1, SMARCA4, KCNJ12, BAALC, CARTPT, UCHL1, AR, BTBD17, S100A9, BEST3, PTPN6, OCIAD2, GIPC2, TLR6, FAM47C, SIK1, TEX19, ATN1, SPDEF, DTNBP1, DNMT3A, RGS3, NKX2-5, KCNAB2, LDLRAD4, BATF, ASAP2, INSM1, AP2M1, DNMT3B, CD79B, GBX2, TSPAN3, GSTP1, PTK2, ISLR, CDK3, CDC25B, KCNB2, UNC13A, IRAG2, CUX1, MED16, IGFBPL1, ICOSLG, SASH3, GADD45B, SORCS2, ALKAL1, NDUFAF8, FUBP1, ACAA2, PAQR6, BMPR1A, MYOM3, PRKAG3, MICALL2, TP53, PROM2, ACTG2, KLHL40, EDA2R, GPR37L1, DLX1, SOCS3, SEMA6B, PFKFB3, TET2, TEX13A, SPOP, PROM1, H3C8, CYBA, TMPRSS2, KLHDC7A, NTSR2, CRTC1, MGAT1, TSNARE1, CAV2, CPA2, SIAH2, GATA2, CBFA2T2, POU2F2, PLCH2, MAPKAPK3, SLC46A1, CCBE1, OSR1, IDH1, IRAK3, KRT8, RFWD3, ADGRB2, ZSWIM9, GET4, JAKMIP2, KCNB1, PLEKHO1, USP44, PTPRCAP, IGSF10, NOTCH1, TIAM1, SLC1A3, TMEM106A
